Paper: PMC3084847
Source: Rummagene, which extracts columns of genes from supplementary tables. Genes are given as human symbols even where the study used another organism, and not in the table's order.

Column: pone.0019420.s005.doc-0-Gene
Caption: **Table S2**  Primer sequences used to detect expression of alternatively spliced transcripts in the African Green Monkey. (DOC)  Click here for additional data file
Genes (5): HMGCR HMGCS1 LDLR MVK PCSK9
